Paper: PMC10933402
Gene lists read by software from the paper's tables and supplementary files (Rummagene). Names were converted to human gene symbols, whatever the organism studied; row order is not kept.

Column: 44319_2024_59_MOESM1_ESM.pdf-1-Gene
Genes (17): CANX, CEP164, CRIP1, DAG1, DHFR, FASN, JARID2, JUP, LRPPRC, LSM12, MTIF2, MTMR1, NRG4, PGK1, RMND5A, RPL7A, XRN1

Column: 44319_2024_59_MOESM1_ESM.pdf-2-Gene; 44319_2024_59_MOESM4_ESM.xlsx-BCDIN3D-KO_vs_Control_EPRS-gene
Genes (16): CANX, CEP164, CRIP1, DAG1, FASN, JARID2, JUP, LRPPRC, LSM12, MTIF2, MTMR1, NRG4, PGK1, RMND5A, RPL7A, XRN1
